Gene lists read by software from the paper's tables and supplementary files (Rummagene). Names were converted to human gene symbols, whatever the organism studied; row order is not kept.

Genes (8): CXCL11, CCL3L1, CCR10, CCL3, CXCL10, CXCL12, CCL2, GAPDH
Column: Table1.docx-0-Gene

Paper: PMC12074940
